Gene lists read by software from the paper's tables and supplementary files (Rummagene). Names were converted to human gene symbols, whatever the organism studied; row order is not kept.

Genes (99): ABCC8 ADAMTS5 ALOX15B ALOXE3 AQP3 ARG1 ATP1A1 ATP1A3 B3GNT7 B4GALNT1 CA4 CABP1 CACNA1H CACNA1S CAPN2 CAPN5 CAPN8 CCL25 CCL3 CCR4 CCR6 CEACAM5 CEACAM6 CFTR CHST3 CLCN2 CNFN COL23A1 CPT1A CRHR1 CXCL14 CXCL8 CYCS DIAPH3 DNAJC15 DSC1 E2F7 EFEMP2 EVPL FGF7 FOXM1 GAD1 GLDC GLUL GPM6B HSD11B2 HSPE1 IGLL1 IMPA1 ITPR1 KCNJ1 KCNJ15 KCNJ2 KCNN3 KRT13 LDLR MFAP4 MMP8 MR1 NCEH1 NDUFAF4 NFIL3 NHERF2 NHSL1 NR1D1 NR1D2 NR4A3 ODC1 PAOX PER2 PLAAT4 PLOD2 PRLR RHAG RHCG S100A11 SGK1 SLC25A48 SLC25A6 SLC2A8 SLC5A7 SLC6A20 SLC9A2 SOX9 ST3GAL1 ST6GALNAC2 ST8SIA6 STK39 TGM5 THSD4 TRPM2 TRPM5 TRPM7 TRPV1 TRPV4 USP2 VDAC2 VIPR1 WNK2
Column: 41598_2021_97295_MOESM1_ESM.xlsx-Suppl_Table_6-Supplementary_Table_6_Symbols_and_full_names_for_the_differentially_expressed_genes_mentioned_in_the_manuscript
Caption: were collected using a seine net from two Saudi Arabian sites, including a near-freshwater (**1**)  Supplementary Tables

Genes (187): ABCC8 ACAN ACP6 ACSS2 ADCY8 ADSS2 AHCYL2 ANKRD10 ANKRD6 ANLN ANO1 ANPEP APOA4 APOD APOL3 APOLD1 ARG1 ARHGAP20 ARRDC3 ARRDC4 ASH1L ASPM ATP1A1 ATP1A3 AVPR2 B3GNT3 B3GNT7 B4GALNT1 BDH1 BMAL1 CA4 CAPN2 CARTPT CCN2 CCNA2 CCNB3 CD44 CD81 CDC20 CDC42EP3 CDH1 CDK2AP2 CDKN3 CEACAM5 CEACAM6 CENPF CENPT CFAP45 CGNL1 CHST3 CISH CKAP2 CKAP2L CLCN2 CLDN10 CLDN34 COX5A COX5B CTNND2 CXCL8 CYB5A CYBB CYP1B1 CYP2J2 DMGDH DNAH7 DNASE1L3 DNASE2 DSCAML1 EHD1 EIF5 EML1 ESRRB FGD6 FHOD1 FMO5 FOXL2 G2E3 GAD1 GALE GALM GALNT8 GBGT1 GLB1L2 GLDC GRB7 GSN H2AZ1 HEXB HHLA2 HPN HSPA12A IDH1 IDH2 IFI44 IFI44L IL13RA2 IL17RB IL2RB IQGAP3 JMJD8 KCNN3 KIF20B KLHL33 KNL1 KPNA1 LRRC8D LTA MANEA MAP7 MDGA2 MEFV METAP2 MFAP4 MGST1 NANS NCAPD3 NCEH1 NDRG3 NDUFS3 NHERF2 NIBAN3 NLRC3 NOXO1 NR1D2 NTN4 NUMA1 NWD1 NXPE3 ODC1 PDGFB PER2 PGBD4 PIMREG PIP4P2 PITPNA PLA2G3 PLAAT4 PLAC8 PLCD1 POR PRC1 PRSS27 PSAT1 PTGER3 PTTG1 RACGAP1 RERE RGS5 RGS8 RNASET2 RNF152 SACK1F SACS SDF2L1 SF3B5 SH3BP5 SLC12A2 SLC25A17 SLC25A22 SLC35A3 SLC6A6 SPART ST14 ST3GAL1 ST3GAL2 ST6GALNAC2 ST8SIA6 STAB1 SYT1 SYTL4 TECTA TIAM1 TMEM272 TMPRSS15 TOP2A TRPM5 TRPM7 TRPV4 UBQLN1 USP2 VIPR1 WBP2 ZDHHC23 ZMYND12 ZNF22 ZNF235
Column: 41598_2021_97295_MOESM1_ESM.xlsx-Suppl_Table_8-Unnamed_12
Caption: were collected using a seine net from two Saudi Arabian sites, including a near-freshwater (**1**)  Supplementary Tables

Genes (12): ATAD2 COX8A CPT1A GLUL HLF IMPA1 LRRN2 NR1D1 PLAT RDH16 SLC5A7 VIL1
Column: 41598_2021_97295_MOESM1_ESM.xlsx-Suppl_Table_14-Unnamed_12
Caption: were collected using a seine net from two Saudi Arabian sites, including a near-freshwater (**1**)  Supplementary Tables

Genes (192): ACE ACER2 ACSS2 AIMP1 ALDOB ANKH ANLN ANO9 APOC2 APOD APOL3 AQP3 ARMC1 ARMC3 ASZ1 ATAD2 ATF5 ATRX AURKB BDH1 BUB1B CADM4 CBX4 CCL25 CCN1 CCNA2 CCNB1 CCR1 CCR9 CD44 CDC20 CDCA3 CDK1 CEBPB CEBPD CENPA CENPE CENPF CENPO CENPT CEP44 CFTR CHAF1A CHAF1B CHP2 CHST3 CKAP2 CLCN2 CLCN6 CNFN CNGA1 CNPY1 COA8 COX6A1 CUZD1 CXCL9 CYB5A DCTD DGKZ DMBT1 DNM1L DOT1L DPP3 E2F3 E2F7 E2F8 ELL ERAP1 ESCO2 ESRRG ETNK1 EXO1 FANCB FANCL FBLN1 FCHO2 FGL1 FHL2 FHL3 FOXM1 FOXN1 FRRS1 GID4 GPA33 GPAA1 GPM6B GPX1 GSG1L GSTCD HACD4 HAUS5 HBA1 HDAC6 HES1 HIP1R HK1 IFI44 IL7R IMPA1 IRF4 JDP2 JMJD8 KCNJ1 KCNK5 KCNT2 KIF11 KIF14 KIF22 KIF23 KIF4A KNL1 KNTC1 LIMD1 LMO2 MEFV MELK MFAP4 MGST1 MRC1 MYH11 NACC2 NAGK NAT10 NCDN NCEH1 NDC80 NEDD9 NEIL3 NIPAL2 NLK NLRC3 NMRK1 NOXO1 OTUD1 P2RY1 PADI2 PAK3 PAOX PBK PDE4B PHC1 PHF19 PIGQ PINX1 PLAC8 PLCD1 PLK1 PLK4 PPM1F PTGFRN PTGIS PTTG1 RDH12 RFK RGS5 RGS8 RHCG RHOU RRM1 RTKN2 SBK1 SMC2 SMOC2 SOX6 SPAG5 SPC25 SPICE1 SPIDR SPTBN1 ST14 ST8SIA6 STK35 STK39 SUZ12 TANC1 TONSL TOP2A TOP3A TRPM4 TRPM5 TRPV4 TTK TXLNB UTP25 VIPR1 VWA7 WBP4 WDHD1 WNK2 ZBED1 ZG16 ZNF22
Column: 41598_2021_97295_MOESM1_ESM.xlsx-Suppl_Table_20-Unnamed_6
Caption: were collected using a seine net from two Saudi Arabian sites, including a near-freshwater (**1**)  Supplementary Tables

Genes (27): APOLD1 ARG1 B3GNT7 CA4 CAPN2 CHST3 CLCN2 GAD1 GASK1B GLDC IFI44 IL17RB IMPA1 JMJD8 MFAP4 NCEH1 NOXO1 ODC1 PLAAT4 RGS5 RGS8 SPART ST3GAL1 ST3GAL2 TRPV4 USP2 VIPR1
Column: 41598_2021_97295_MOESM1_ESM.xlsx-Suppl_Table_23-Unnamed_36
Caption: were collected using a seine net from two Saudi Arabian sites, including a near-freshwater (**1**)  Supplementary Tables

Paper: PMC8438076
